Paper: PMC8155101
Source: Rummagene, which extracts columns of genes from supplementary tables. Genes are given as human symbols even where the study used another organism, and not in the table's order.

Column: NIHMS1645598-supplement-3.xlsx-Sheet1-gene
Caption: genes, we identified 2,718 upregulated genes and 2,670 downregulated genes (Supplementary Tables S3 – **S4**)
Genes (1759): PLXNB1 RNF157 SAP30BP VSIG10 H1-10 PDLIM7 P2RX4 PMM1 GUK1 OR2W3 FAM178B DHPS PHC1 FBXO6 AKT1 RAPGEFL1 MYEOV PRR3 AARSD1 FBXL19 GOLGA8N TNFSF12 EID2B LIG1 RTL8A F2RL3 CTXN1 TBX18 GRK2 ELAC2 PTK7 WDR62 C8G TIMM8A LFNG SPEG MYBL2 CCDC102A FCGR2C NR1D1 NFKB2 SCARB1 H1-2 GCAT CRELD1 RCOR2 ABHD14A PGAP6 PTPN23 TRMT10C PATZ1 PLEKHG4 NAA16 SH2D2A LZTS3 MAST3 RINL THOC6 SFXN2 RHPN1 PPP2R3B H2BC17 FAHD2A DUSP7 SNTA1 STX10 MED11 ACADS KREMEN2 SACK1H RSKR ANKRD52 C11orf24 ZAR1 TMEM101 SCAP USF2 PSME1 GEMIN7 PAM16 NAXE LSR CDHR1 FANCE TWF2 SLC25A1 SEPTIN14 NHERF2 H4C5 JMJD4 SARS2 TMEM129 LSS SPSB3 FBXO17 LACTB HAGHL SLC48A1 ZNF266 BMX CAPN10 MEX3A GIPC1 KLC2 ZNF816-ZNF321P CNBD2 GSTM2 ITPKA CPSF1 CCDC116 LHX6 C11orf96 H3C10 PRPF40B FLII NUBP2 LRRC56 ZNF667 HDAC7 SPAG7 SPOUT1 CTAG2 EARS2 MRPL21 DNAJC28 CAD SMIM10L1 DHX37 TCF25 SELENBP1 FCHO1 SLC12A9 P3H1 SLC35H1 TMEM63A LTBP4 NAA10 GGA3 CYC1 CHRNB1 INAFM1 YJU2B FPGS TSPYL4 PCK2 NAP1L5 SLC39A3 OR10G3 LPCAT3 UNC45A PDF LMF2 SLC25A23 RND2 MCF2L2 PCDHGA1 ZNF665 BAD FKBP2 CHML FJX1 TBL3 EXOC3L4 NICN1 BYSL CFAP119 PNMA6A CSPG5 NAAA EDDM13 HSF1 ZMYND19 NDOR1 CIZ1 KYAT1 TAP2 ERGIC3 PRR35 DPP9 AURKAIP1 FYB1 LGALS3BP PAQR6 PRR7 TYW2 STAT2 GAL ITGB7 VTN MUC3A APOBEC3C CRYBA4 TSPAN17 MNMIP1 GMPPB MRM1 PCED1B CAMKK1 MRPL55 LPCAT4 TRIM69 MYLK2 DNMT1 FGFRL1 FAM185A TMEM120A SIRT3 PLPP2 ZBTB2 GPI KCNH2 VPS16 NPTXR QTRT1 RNASEH2C GINS2 ERICH1 CPNE7 PLTP STAT5A DVL1 STRIP1 GSS TRPV2 RIPOR1 PPP6R2 PGP FADS2 SLC27A3 PELP1 ZNF771 HBQ1 SLC2A4 CYTH3 COMMD4 CTSA GTPBP6 TTLL12 LCAT ALDH5A1 OR51B2 SLC6A6 ZNF599 ARSA KAZALD1 CCDC150 SLC38A5 GTPBP3 CNTF IL9R TRMT9B TRAP1 PRF1 STAP2 CHD8 P2RX5 AP2M1 GLYCTK MRI1 CEP57L1 TCF15 SYNGR2 CC2D1A TIMM44 SHFL RRAGB FKBP11 TMCC1 CDR2L THOP1 EMD SWI5 MAPK12 NR2F6 HMOX2 HSD3B7 HGH1 B4GAT1 TCF24 PAOX LRFN4 APBA3 NCR1 VPS51 PTOV1 TNFRSF13C RRP1 NUDT22 KPTN MAP2K3 CCDC22 DGCR6L NCSTN MVD USP5 IGFBP4 BOLA2B SNAPC4 BCKDHB XRCC1 PLPPR3 CGN RNF126 H2AC11 NPM3 FITM2 ETHE1 VMAC EFTUD2 EIF5A2 GABRE PTGES3L-AARSD1 SPATC1L VARS1 LDHD POLD2 C19orf25 COMT UHRF1 LRFN1 ATP13A2 CERCAM TMEM91 SKIC2 TELO2 PPP1R14A LRRC24 ESS2 PDXK L3MBTL1 CHERP TIMM23B SLC44A2 TRABD VWA1 DLL3 HMG20B GLB1L2 MISP3 DNASE1L1 GATD1 RNF208 LRRC14 DHRS1 ALDOC CTC1 OTUB1 CD19 TMEM80 RUSC1 MKRN3 LRRC45 HACD2 SCRIB TALDO1 TMEM25 NCOR2 IGFLR1 SYNGR1 ENGASE FKBP7 LONP1 ZFPL1 TSPAN32 RSAD1 GSTK1 CORO6 MRPS26 EPPK1 LSM7 PLCG1 DDN HSD11B1L PRRT2 TSEN34 TMEM147 NDUFS7 PCSK6 IGSF8 SPC24 AGBL5 GADD45GIP1 UQCC4 PLEKHJ1 ANKRD54 H2AC1 PTPRB WDR55 APLNR E2F1 ATG9B PLCB3 SLC5A6 C1orf159 POLR3H ERV3-1 PYURF TSR1 DDX46 PRR16 BATF3 DERL3 RHBDL1 UBE2M G6PC3 SEC31B ZNF655 CRELD2 H2BC26 MAP3K6 CEP250 CAPN1 CT45A10 APOE TYRO3 GPD1 BST2 LYPLA2 METTL21A MEN1 RIBC1 ITGA2B FIBP TCEAL4 POP5 PLCD1 PIGO CCDC136 RGS16 PLEKHN1 ABCB6 ACBD6 SCYL1 FMC1-LUC7L2 DHCR7 PIP5KL1 NOP56 CHCHD10 GHDC B4GALT7 ACD RTN2 FLCN SPSB2 CCDC88C PHYKPL GAMT E4F1 EMID1 KLF1 CDAN1 EPX DDX55 SPIB H2AC6 TRADD ZNF512 FDXR LRP10 CRACR2A RENBP GPD1L PBX3 P2RX6 WNT10B SCO2 ZBTB26 SLC36A4 REX1BD KCTD13 KYAT3 ENTR1 SHKBP1 CTSF GDA TBCD SPATA20 TMEM38A MYO1G C21orf58 SPIN2A FBXL6 DMAP1 KCNQ4 TOR4A OSBP2 GOT1 TEPSIN GAA IL2RG MRPS17 IFI35 SLC10A3 TAF6L CYBC1 FADS3 SPATA24 MCRS1 XYLB KCNJ11 R3HDM4 ASAP3 KCNJ6 MAPK15 DCAF15 PTBP1 ATP5ME FBRSL1 ZNF385B HSPA1B SMDT1 PIGW S100A1 ANXA9 TIMM13 RCN3 OBSCN PROCA1 SELPLG POTEI AP3D1 MATCAP1 MPV17L2 GABBR1 D2HGDH DHX30 ELL3 PRRT1 DNAH14 SIVA1 HDAC10 TMOD4 PRR19 LRRC61 SLC43A1 C8orf82 SNX22 ICAM3 TRMT1 LENG8 CHRNA5 CNN1 MXD4 COLGALT1 DND1 FGFR4 LHPP SYNGR3 H2AC17 BLOC1S4 ITPRIPL1 ABCD1 PIF1 SAXO2 MTG1 CRAT PEX6 SRARP EFCAB10 CHCHD7 FANCD2 DOK3 TTLL3 DES SLC25A11 NCBP2AS2 TBC1D17 PTRH1 TSLIG3C IZUMO4 DOT1L SLC29A1 EPM2AIP1 RHOT2 TMUB1 H2BC9 PIGS TLCD2 SHMT1 ASPNAT FAM124B C2orf68 ATP6V0E2 MICAL1 CARM1 TUBGCP2 CKMT1A PDIA5 TEDC1 ATP7B CCDC88B TMEM247 OXTR HGS ANAPC15 HEXIM1 MRPL36 WDR81 KCNAB3 SFI1 FAAP20 UCKL1 HYAL1 AGAP6 TIGD7 PRSS53 ATG4B ZNF726 PACSIN3 IL10RA SUMF2 PPIL2 PREB RPS6KB2 MCAM BCKDHA LIG3 FAM219B MIDN MED25 ZNF514 CKB STS VAMP2 ANKRD9 TBCB CNTROB ATP5MC1 TUBGCP6 GFOD2 ACY1 APEH PTPN18 FASN GRK4 RIC8A AK2 TMEM107 UFSP1 LPCAT1 FKBP8 PRKCSH PPP1R13L SCART1 ZNF354B MICALL1 BCAR3 CLK2 SLC38A7 GVQW3 EEF2K RAVER1 STK11 PRPF31 CLN6 FLT3LG HSD17B8 MST1R FN3K C19orf67 SBNO2 TTC32 GAS6 PROB1 EBLN2 PLD6 PITRM1 ZBTB25 MTERF2 KCNIP2 TSC2 NCLN POLR1G BCL2 GIT1 DECR2 APOBEC3B AKR1E2 ZGLP1 C17orf67 PTGES3L TPP1 NOXA1 LOC102724023 GSTM4 XYLT2 KIFC3 DUSP9 MYO18A GBA2 QPCTL MYO3B EEF1AKMT3 SACK1D NDUFA11 ABO KAT2A TXNRD2 CZIB NT5DC2 EID2 PLSCR3 MYO1C KCNRG DYNLT2 CLASRP DDX49 OGFOD2 C20orf96 TFR2 CCDC180 PHKA2 SLC25A42 ZBTB12 PIDD1 TCTA PKLR H4C9 PCED1A ATP13A1 SH3PXD2A SAPCD2 ODAD3 PM20D2 LTBP3 CAMK1 C20orf203 TMEM150A ROGDI PRMT1 PFKFB2 USP11 MOSPD3 QSOX1 FTSJ1 ABCB9 NOTCH4 RAC3 LRG1 EID1 POLD1 DHODH ZFTRAF1 POTEF PTK2B MRPS12 TIGD1 CT45A2 PTGDS ARVCF CDC45 STAR SLC25A22 PPIP5K1 NMT2 CPT1B TOE1 DPP3 COG1 DMAC1 CT45A5 PLBD2 MTHFD2L FADS1 G6PD INF2 COQ8B ANKRD39 FBXO41 PWP2 TRPM4 C2orf92 ZDHHC8 BRICD5 KLF16 FABP5 BORCS8 GPS2 ICAM5 DNLZ TAC4 NDUFV1 NOL3 TIAM2 CCDC24 INTS1 NAGA PITPNM1 CCDC28B LRRC69 ECHDC3 SMIM10 MRPL4 TUG1 IL17RC PARP10 FOXL2NB TMPRSS4 AQP10 TRMT11 PSMG4 CUTA SLX1B NSMF IFI30 C1RL TNFRSF10A CSMD1 SCRT2 GCDH RAD54L POTEE PODXL2 PRSS21 NPFFR1 COMTD1 NPHP4 DNAJC12 SSBP3 DQX1 RBKS DNAAF3 SULT1A4 AKAP5 HSPBP1 IFITM1 FAM241A FAH ATAD3A TUFM C15orf61 FUOM DGAT1 CENPX DNASE1L2 GGT5 FOXRED2 CDK5 AP2A1 PPM1N RAB24 WSCD2 PPP1R21 JRK CATSPERQ CCL24 SLC33A2 NCR3LG1 ZNF775 FNDC11 ARHGAP22 MELTF ARPC4-TTLL3 DLX2 RARG ARAP3 ENDOG SAMD10 SPNS1 METTL26 TESK1 RRP12 ZFHX3 SMARCC2 RPUSD3 SIDT2 PHKG2 PIK3CD HYOU1 PPP1R35 HCFC1R1 PNMT POLR3A MPG GET3 DUSP23 ZNF580 PACS2 PET117 RNF5 H4C1 NOS3 CPSF4 POLRMT TMEM160 IFI27L1 RECQL4 UQCC5 CDK16 HBZ RFXANK FKBP4 APRT UROD TMEM273 ARV1 DPH1 GCSH PPM1M CLEC18A PBLD TTYH3 EPS8L2 MBLAC2 PPP1R26 DUS1L DPF1 NME3 HACL2 H1-4 CORO1B TIMM10B XRCC3 WDR74 MROH6 WDR12 ZNF783 P3H3 ABHD17A RAP1GAP CHKB SLC43A3 GIPC3 C1orf167 MYRF COQ10A NDUFAF3 H2AC13 LTB4R RASA4 ADM5 FAHD2B GDE1 TTC31 TAMM41 HDHD5 PSMB10 AMDHD2 BOP1 EID3 FCGR2B CEL CATSPERZ SPHK1 OR51I1 POGLUT1 SEPTIN1 ABCB8 MZT2A SERINC2 EME2 RTL10 REN DNAJC30 XRCC2 STARD8 SIRAL2 CLDN7 JUP ZDHHC14 PPOX PRSS57 IGSF9 ENO2 SHARPIN CDK10 PRG2 SIRT2 MINAR1 PRSS16 MROH1 PI4KA PPP4C PAQR4 CDC42EP2 AGPAT1 ECI1 HK2 PIH1D1 LTB4R2 CYP46A1 RBFA CISD3 MAP4K2 TMEM86B SH2D3A ARL17B ATP5MF-PTCD1 GSTP1 RTEL1 AXL PTPRR POLR2J3 GLA CAND2 EDF1 PCOLCE BCKDK DPP7 PFKL MIF SERHL2 SLC25A41 TERT ZFYVE28 CCL26 CHTF18 GDPD3 AGBL3 CAPG DHRS11 TMED4 NUDT14 DCAF4L2 ANO8 ALDH3B1 ADD2 GUSB ADAMTSL4 MOGS SLC6A19 NDUFA10 NENF PARP3 AGRN STXBP2 MAMDC4 TK1 ACSS2 ADCY3 RAB3D PABPC4 VARS2 DYNC1H1 SURF1 NOTCH3 ZNF584 PANX2 EIF2B2 MUS81 TLE2 PGBD4 PITX3 METRN ANKRD36 SIGMAR1 IDH2 LRWD1 STIMATE-MUSTN1 GPSM1 NRBP2 SLC39A4 INKA1 HYI TMC5 MXD3 FAM229A PIGQ CCDC137 IMPDH1 LIPG MIEN1 TYK2 SSBP4 STX4 ACCS TMC6 ANKFY1 PCP2 ALDH16A1 TNS4 ZSWIM8 ZFP1 SLC11A1 ZDHHC19 BTNL9 KISS1R UCK1 CAPS ABCC5 CARMIL2 BCAT2 TRIM14 SPAG5 CRTC1 SLC43A2 NAPRT EXOSC5 ABHD14B RANGRF WIZ PACSIN1 ZNF512B PHLDA2 C11orf71 CLN3 SIRAL1 DENND6B APOC1 MIMS2 INPP5J ITPR3 ZBTB45 DCXR EML3 ST6GALNAC4 NEURL4 HOXB3 CENPM ATP8B3 RAB3A PPP2R2B SLC20A2 NUCB1 MRNIP SULT1A1 ANO9 PILRB NCKIPSD TARS2 UBA1 PRX MZT2B KHDC1 RRBP1 BAHCC1 NELFB MICALL2 PGAP4 GPAA1 RRAS P4HB NICOL1 STUB1 EVL VIL1 CFAP418 LIME1 AKR7A2 MED15 RSPH9 TMEM63B CEP83 DCAF11 FDPS ARL17A COQ8A HAGH TMC8 RAB4B DBNL TRIP13 SLCO4A1 IL17D WDR97 TNPO2 CCDC51 MED24 VEGFB STK36 TMEM140 ARHGEF25 MYL6B SFXN3 MYG1 CHID1 INSIG1 ULK3 NOC2L YDJC ASL GINS4 TUBB4A PCSK9 GOLGA8B EMC10 GGT1 DVL2 CKMT1B CDK3 DIPK1B MAPK8IP1 TOP1MT TTC7A DDT SIGIRR ACO2 DNAJC4 SLC52A2 MRPL41 NFE2L3 CCNL2 PPFIA3 NT5C ANTKMT GTF2H3 TCIRG1 ERBB2 ENO3 GRIPAP1 ELMO3 CCNDBP1 UBXN6 FLNA SLC8B1 FREM1 TAX1BP3 SAP25 USP36 SBF1 ISG15 YIF1A GGT7 GMPPA PAF1 ZDHHC11 KCTD12 GPS1 ESRRB DIAPH2 ISOC2 LARGE2 TGFB1 SLC37A4 ZNF250 ATG16L2 AP5B1 ADCK5 CORO1A LTK CLEC18B AXDND1 CELSR2 GNB3 ZNF696 THAP4 ATAD3B MFGE8 TSPO GRAMD1A MORN3 FMC1 MLST8 MCRIP1 CYP2S1 HBA2 IL17REL IPO4 ACAP1 ARFGAP1 DDX39A RASGRP4 VWA7 RNF43 NUDT8 PRXL2B ARL6IP4 GATD3 MPLKIP GPR137 ADCY7 LOXL4 NUP210 CLPP COLEC11 FES UBAP2 TUBG1 GCHFR DNPEP ICAM4 NALF1 IMP4 THBS3 MBOAT7 DXO SPPL2B TRIM65 ARSK PKP3 NUDCD2 NADSYN1 LLGL1 CLPTM1L CRLF1 BCL2L2 DVL3 INTS11 SMIM8 BEX4 B3GNT4 HAUS4 B3GALT9 MAST1 PPCDC CDK5RAP3 RHOF PANX3 LRRN3 DPAGT1 CIB1 PCNT GALNS NOC4L PLD2 SEZ6L2 SCARF1 NDST2 CARD9 GALK1 SLC4A11 ACADVL GAK ALKBH7 ERBB3 MAGED1 KDM8 PIM1 TRAPPC6A PNPLA2 GPR75 HEXA H2BC12 NMNAT3 RNF227 PEX11G CYB5R2 SLC27A5 PPP6R1 HSPA4L PXMP2 SH2D1B UVSSA NDUFAF5 RBM47 NXF2 ADGRE5 HNRNPUL2 SPN MACROD1 SEMA4G FBXL8 C16orf95 CRACR2B KEL SLC35E3 ACACB NOL6 RPS6KA4 PABPC1L RAD23A DYNC2I2 DDX53 NHLRC3 ARFGAP2 AJM1 FSD1 CNTNAP1 IL40 PCDHGA2 EIF2D SSH2 SAC3D1 CYB561D1 FAM193B MAST2 TMEM238 ILK IL18BP NTHL1 MZF1 IDH3G KRT10 PFAS A1BG KCNC3 PRR14 HSPA1A CORO7 EPB42 HES6 ARHGAP45 TRIM45 REEP4 AKR1A1 GALT CCR10 HMGXB4 DPM3 FSTL3 TLCD3A AMHR2 DALRD3 EHMT2 RASGEF1A HS3ST3A1 JOSD2 HCN2 CERS1 INAFM2 GORASP1 DDAH2 SSC4D TARBP1 LGALSL POMGNT1 ZNF276 H2AC8 PFKM CHRNA10 VKORC1 CCDC47 GABRG2 NFIX PPM1J MDP1 F12 GCN1 GIPR BRD9 EPHX2 MAN2B1 TUBB4B MTA1 RUVBL2 TYMP MARS2 NRARP EML2 FGFBP3 TONSL TAFA2 LETM1 CCDC112 SULT1A2 POU4F1 SLC27A4 OCEL1 ADCK2 ANO7 NDUFA2 MAGEH1 KHK EXD3 ZNF676 CENPT BABAM1 FBXO24 MCOLN1 HIPK2 OGDH PNKD TRIM7 FBXL15 ATAT1 YARS2 JAG2 C19orf81 PET100 RMND5B TMEM158 ADA RNF207 TRAPPC4 CD151 PRKCD MISFA ACBD4 PIGM NPIPB12 COQ4 ZNF598 PGAP2 NAV3 TSPAN4 ISYNA1 HOXB8 PC CPT1A TRNT1 IQGAP3 IRF3 PREX1 RPS6KA1 WASHC1 YJEFN3 SLC17A7 H2BC21 EMILIN1 FURIN RPRD1A PLXND1 MMS19 FASTK SGSM3 ANKRD23 CCDC85B COX6B2 IFITM3 GAD1 ABCA7 METTL3 MYOCOS TNK2 MRPS34 GYS1 SPDYC VSIG10L SCRN2 TMEM52 SLC26A1 SLC25A16 PTGIR LBHD1 FBXW9 SAMD5 NDUFB10 AGER ACHE MIIP SLC26A11 OGFOD3 PPP1R12C RELL2 FAHD1 TBC1D3 CCDC61 TRPT1 FAM3A MPC1 BBS1 UNC93B1 ZNF785 ZNF296 SLC67A1 ADAM15 FHIP1B ANKLE1 FHOD1 SF3B5 DAND5 RNPEPL1 CCHCR1 ANKRD16 MRPS2 NRROS NT5DC4 TMEM143 BHLHA15 RIPOR3 SLC22A4 C22orf39 IDUA HES4 IMP3 GLUD2 WDR18 PORCN PNPLA6 LAMTOR4 RHOV CACNA1I WRAP53 UNC13D PKMYT1 ANKRD36C B9D1 TMEM138 UTP3 ID1 WDR54 TRAF7 VAV1 SPIN2B GLYR1 DCP1B REPIN1 CEP131 UPF1 ABHD14A-ACY1 COASY GRTP1 TMEM69 DLX1 DNPH1 SLC19A1 ZNF594 GDPD5 BRME1 HOXB5 TAPBP FOXRED1 OBSL1 AARS2 H2AC25 KATNB1 PIM2 MCIDAS SLC26A6 BRD3OS SREBF1 OR2B6 ANKRD36B ZNF589 ADISSP PIK3R2 TM7SF2 HECTD3 TMEM120B UAP1L1 LYSET HIP1R GOLGA6L10 HAMP ARRDC1 SOX18 GPLD1 HEMK1 TMEM259 STK32C ERCC2 HSD17B1 TAPBPL MMP14 UQCRC1 DEPDC7 PANK4 DGKA LAT DBP STK25 CDK9 CLCN2 CREB3L4 RFNG TEF BOK SLC25A10 MTX1 CNRIP1 MBLAC1 ARPC1B PHF7 CSK TMEM141 KIF7 INPP5E AAMP TKFC CD320 SON CTU2 SUSD3 VPS28 FAM156A NPRL2 PDZD7 FARSA HEYL ASIC3 CAPN12 VWDE ANKRD13B ADPRS MTURN NUDT16 PHB2 TNXB KCNH4 FBXL16 WDR13 HSF4 ESPL1 PPP1R3E GFUS TECPR1 ARRB2 IBA57 SH3GLB2 TBC1D10B CCDC120 SHMT2 TXNIP NTRK1 SLC25A39 FTSJ3 ADGRL1 ZNF385C TOP3B RETSAT AP1G2 SPATA2L CLPTM1 MRPL34 MYEF2 CBS USP20 TPCN2 WDR24 AIG1 MVB12A MYO19 FGF22 HFM1 SLC5A5 ATP2A3 YIF1B ATP5F1D MRPL38 MAT2A CCDC85C HEXD HDAC5 CIBAR1 MCRIP2 LPAR2 GTF2H4 CTNS SLC2A4RG PCSK7 GPR3 CARS2 HYAL3 LBX2 ARFRP1 PNMA1 CFD DEAF1 HSD11B2 NDUFAF8 PPM1G JMJD7 ZC3H7B CCS CYB5D1 SPTBN2 SDF2L1 TMT1A FZR1 SGSH CLUH POLR2J2 PALM3 EMC9 DDX41 GPKOW CSTPP1 RAB26 DIP2A PRR22 PMF1-BGLAP ATP1B2 ZNF672 HIC1 FAAP100 SORD SOCS3 PPT2 PLA2G3

Column: NIHMS1645598-supplement-2.xlsx-Sheet1-gene
Caption: and <−0.25 for downregulated genes, we identified 2,718 upregulated genes and 2,670 downregulated genes (**Supplementary Tables S3**)
Genes (2375): DHX32 TMEM209 LMBRD1 GATA6 RHAG ZNF507 LARS1 BNIP1 FBXO44 ZNF510 ARID2 DUSP5 ZNF490 VGF RHBDD3 PRKCQ CWC15 CFAP161 RNF187 NUDT4 CPNE5 KLHL12 PRDM2 RABL2B ADI1 DNMT3B PAK1 ITGAV CIB2 YWHAH ACOX1 SERTAD2 CCNP CYRIA GCLC NFAT5 LRRC46 ZC3H10 HAX1 ZNF76 RBBP5 GTPBP8 PUS10 TBC1D15 TSSK6 ETV3 GDF15 B3GNT6 BUD31 SMAP1 TMEM126A THG1L ACBD3 DHX40 ERC1 C1orf116 PDIK1L YTHDC1 ASPRV1 UEVLD SLC2A12 SIRT4 ARL8B TENT5B GPN1 RGP1 PRKAR1A ALG14 CALB1 TOR1B IGSF11 ZNF396 CEP68 PELO ROPN1L TRPS1 NRGN SRCAP FOXO4 GFI1 SNRNP40 MYO18B NCOA4 ZC3H8 ARHGAP25 NXPH3 PPP1R15B MECOM CREBRF VPS25 USP30 DOK2 REST RAD54L2 CHMP6 SP6 ANXA4 GIGYF2 ZNF697 ZNF143 ZMIZ1 SH3BGRL3 MAU2 ZFAT SAXO6 CWF19L2 SNX25 FAXDC2 DENND6A CD164 TMEM242 RBAK SEL1L3 XRN1 STK35 THBD SRP54 PIK3C2B PRKACB ARHGDIB CCPG1 HVCN1 IFI16 CEBPE FOXK1 EAPP SLX4 RAC2 CLCN3 PHF21A COL7A1 EXOC6B NFKB1 VMP1 CSTF2 ZKSCAN3 CDNF ERRFI1 GBP2 GALE STK40 PRKAA1 HHEX PARL LRRC57 PI4K2A RNF24 STX16 SF3B1 PATL1 DCBLD1 DCUN1D1 BROX PAFAH1B1 MANBAL ARHGAP5 ANTXR2 ZNF853 SPOP DYNLT2B SDCBP SEC24D PLCL2 REPS1 PHF1 PLEKHA1 PMVK POGLUT3 ABCA10 THAP5 FNDC3B OARD1 HEATR5B FAM168B HIPK1 DENND5A CSTA VPS45 CUEDC1 SDC3 AGL NKIRAS2 S100A16 SUPT20H CRYBG1 DOP1A KIZ COL6A3 TEX19 KREMEN1 INTS2 ZNF623 TRMT10A ECE1 SLC25A6 MNS1 SC5D SIK2 PCDH9 PPP1R3B ETV5 C12orf43 KRIT1 DHX15 BBX BCAT1 ROCK1 TTLL7 POC5 ITGA5 RUMY3 IFT70A STAG1 SEC24B SPTLC2 SP110 TULP3 MAP7 GPRC5C MSL2 BLZF1 COG6 CDC23 CCDC92 ITFG2 ATP6V1E1 ZMAT3 TSEN15 PCDHB1 CD69 ZNF429 RPAP2 CYTH1 PHGDH TMEM233 GSDME FAM114A2 PAQR8 CC2D1B RWDD3 TGFB1I1 RACGAP1 RB1CC1 RELA ZSCAN23 DHRS9 PTPN22 CSF2RA UBE2Z HEY1 DNAL1 DYNC2I1 CHMP4A SNAPIN E2F2 NEMP2 SLC16A9 TRMT112 TGIF2-RAB5IF OSBPL8 DBR1 MED6 GOLGA8J SLC38A2 SKA1 CSRNP1 PRRC2B SLC7A11 ZFAND2B RANBP2 ARHGAP10 GK5 PRDM11 NEDD1 BTG2 NOL9 ZCCHC4 CDK8 MCU FHIP2A DDIT4 FRMD4A SSX2IP AKR1C1 B3GNT9 CWC22 PAGE2B HFE HDHD2 SNX9 EZH1 GATAD2B MLH3 IFT74 UXS1 WWP2 SLC10A7 RTF2 IGSF10 MAP1A TOPORS MAP3K1 RNMT PTBP2 TEAD1 ZFP36L1 RBM26 FOSL2 ATF7IP LYSMD1 CCDC8 CCDC90B DNALI1 GLCCI1 CCDC97 PPP2R2A WASF2 GOLPH3L ZNF607 FAM149B1 TAB3 DNAL4 SNCG SMOX IL23A CES2 MAP7D2 ZFP2 SMC4 TST SPI1 ATG4A VWA5A KCNJ14 RUNX2 SYNRG GADD45A NDC80 BICDL1 SACK1A CREBL2 PPFIBP1 PIAS3 GFI1B DCTN5 PPCS KLHL15 MED17 NABP1 ARF4 GXYLT1 FERRY3 EDEM2 EVI2B RBM4 DEPP1 RSPH3 TCAIM TRIM63 XPOT CITED2 MRPS6 AHCYL2 SLC25A53 PLGRKT TCF4 BUB1 USP54 BTN1A1 CIRSR PARD6B PSMD11 ATXN3 CASP8 PPP2R3C METTL16 PSMC2 CCDC80 LIPH CEBPG MINDY2 SUMF1 RPS6KC1 PGLYRP3 PAPOLG PPWD1 ZNF746 MGME1 SMAD3 DCP1A MACO1 LILRA2 RTCA TAS2R30 GABRG1 IQGAP2 RUMY2 ZNF671 COG7 YAF2 RELT COLGALT2 KIF4A ADRM1 HIVEP3 TRIM23 ZNF502 RNF122 PHACTR2 HECTD4 RPL39L ARHGAP35 SLC39A9 TSC1 ITSN1 ZNF280A FOXN2 ATP11B ZNF175 TICAM2 RB1 MOB3C C5 MSRA ITPRID2 ARL6IP1 NUMB SPAG9 COG4 UBALD2 BBS4 IGF2BP3 DSN1 CARF ATP2A1 ZFP37 ARFGEF2 MPPE1 PDZD11 TK2 DCP2 DYRK1B BBOF1 ZNF24 ARHGAP6 TRIM11 RNF169 VTA1 ACAD10 SPRED3 AIM2 VCL MON2 ELK1 RPL12 AKR1C2 APC POLM AFF1 RLIM SNX29 SESN3 RAPGEF2 FILIP1L TSPYL6 DOK1 MAST4 UBE2W CAPZA1 SPPL2A CHMP3 KRCC1 NAXD SBNO1 ZC3HC1 WASHC2C SETX HBP1 CAP1 NUSAP1 PPP1R15A HSPBAP1 CD63 MED27 RASSF6 PQBP1 SOCS1 MAPK8 EIF2S2 SSBP2 MFSD6 CPEB1 MID1IP1 ANGPT1 ZNF616 GOLT1B CMPK2 SYNPO2L MLXIP GABPA LNPK HAPLN3 ELK3 NIBAN1 TMEM128 EIF4E3 TXNDC12 CLIC2 HMCN1 NFKBID TRAPPC6B CASTOR2 ALDH4A1 ERBIN FUNDC1 CNKSR1 FBXL20 PSMD7 CCNY CBX8 ANKRD46 RETREG3 ARID1B UBLCP1 BECN1 PELI1 CFAP53 FOSB FZD7 RNF144A RGS3 CCND2 TMEM116 WDR26 ARHGAP19 XCR1 CEACAM18 UBXN7 YOD1 ZNF615 ACOX3 ASS1 TEN1 TTK HACL1 HOXC12 FMNL1 DYNLT3 NPLOC4 UHMK1 PKM PEX10 RSL24D1 ZKSCAN1 MORN1 SNX27 PCNX4 CLBA1 CFAP184 NCBP2 ZNF227 SGO2 LRRC4B TNIK KIF2A SAR1A H3C14 OGA TMSB10 CYP4V2 PSAT1 KCTD18 NEK9 POLD3 SPMIP1 HBD CHD6 MKKS TMBIM6 WASF3 RAB30 VCPKMT ZNF816 PLEKHM3 ENOX2 VPS50 RNASE1 RMI2 CDC42EP4 IQUB ZNF142 EDEM3 P4HA1 SBK3 CMTM6 LARP1 RPS9 TMEM164 VANGL2 SMAD7 EXO5 NEK3 ZNF460 SSX1 TFCP2 CTSL KAT7 UFL1 MATR3 OTX1 KLRG1 FBXW8 IL1R1 SMAD5 DMWD ZNF93 ATP2B1 FAM86B1 C17orf75 FAM120B ZBTB40 IFT52 NUBP1 ZC3H11A RSAD2 SNW1 CDKN1A FCF1 ANXA1 SLU7 SAMD13 CASP3 PDK1 ZSWIM7 RAB35 ZNF329 FBXL4 ANXA7 SORBS1 ACSL1 CD84 GDAP2 FYN MAN1A1 ZNF225 GATA4 RGPD1 NFATC2 TRIP12 FAM133B NUB1 LASP1NB BTN3A2 FOXD4 ZSCAN25 PIP4K2A ABCE1 FOXP4 ROBO2 ZNF23 RNASEH2B NEK2 ZNF106 ZNF677 LNPEP ATP6AP2 ANXA5 ACTR3 BTBD10 ARMCX2 CEP43 NXT2 MAGEA8 CRIPT WARS1 FMNL3 PAN3 NBR1 COL4A2 POT1 CYLD THAP1 MED1 ATOSB ZBTB38 FBXO34 PDCD6IP SMG6 BMI1 LPAR5 UBE2H HDAC11 NPIPA5 RPS6KL1 CEP170 KIAA0232 INHBE PBRM1 LPGAT1 RLF NKRF TMEM234 ZNF765 BTG1 ELL2 RPL24 KPNA1 PJA2 TDRKH GOSR1 SLC66A1 WASHC5 CYGB MKRN1 LATS2 IARS1 NT5C2 ZNF451 CDK17 ZNF426 SPTBN1 DNAJB4 TNFRSF1A SFMBT1 TMEM181 ARCN1 MBTPS2 SMCO4 SYK THOC2 PEAR1 PRUNE1 CADM4 DIAPH1 MYO7A MND1 FDXACB1 SGK1 WEE1 PGS1 HSPA6 CABLES2 ASAP1 PPP2R1B ANXA2 S1PR3 ASPH TTC5 COX17 ASB8 PHACTR4 TAX1BP1 KALRN AKR1C3 PDRG1 ZNF805 WDR31 TARS1 SCNM1 PLCD3 MRPL45 MED18 MTF1 AAR2 CHM KIRREL1 TRIM41 TYSND1 DCTN4 IL10RB TES ANK3 NUAK2 SRBD1 FAAP24 PPIE FAM187A PDE6A E2F6 PIH1D2 WHR1 BAZ2A AKIP1 PHC3 PDE8A ATG7 CHST3 STXBP6 MAP2K4 STMP1 GUCA1B MIER1 IER5L LPIN2 RFK SH3BGRL2 EXOC8 SH3GLB1 SRD5A3 DPF2 TANC1 ITPR2 DDX20 ALDH1L2 IGSF3 BTN2A2 ADAMTSL5 GLTP SLC9A6 CRYBG2 PCM1 SRRM3 BRAF TSR2 SLC1A4 FAM161B ZNF311 ZFP69B NBPF15 CDK1 ZNF277 SLC30A10 GNG12 YPEL5 CDC50A MARCKS NSL1 ZNF442 ZNF473 ZBTB39 MBD4 PARP11 PAK4 CLK1 DERA KIF15 SNAPC1 USO1 C2CD3 SCAF8 CD83 DMD RGS12 IRGQ TATDN2 VIM CLIP1 ARHGEF12 HLA-DMA GPR107 RABL3 ZYG11B PRDM15 KPNA6 R3HCC1L LIFR MAP1B ARHGEF11 SARM1 TNKS GKAP1 NAGPA APPL1 STAM RBL2 TOP1 ZNF280C ZFPM2 SERINC5 PLPBP MFSD11 FBXO36 FNTA SNX13 TFPI EFHC1 SLAMF6 ORAI2 CYP2E1 PRIM2 ZNF670 PLEKHA2 TOP2B EGR1 ZNF799 CKAP2L CDC25C INTS4 NCOR2 LMO4 JARID2 PKDCC UXT FBXO48 PIGZ RFX3 PRPF8 RALB ZSCAN2 EFNB3 SCN9A OTUD1 USP6NL BTN2A1 RAD51D CDC40 GLIPR2 SERINC1 ARFIP2 GPANK1 GFPT1 SNAI1 SOX4 KRT18 PALMD SSH1 SERPINE1 ORAI3 XPR1 PLXNA3 CSRP1 GOLGA8R FBXO28 BLTP3A EIF4B ZNF738 SEMA3C NFATC1 SYN1 ACAP2 IL6 SMAD4 PCDHGA6 IL18 SORBS3 CTH CEP120 ZNF197 KLHL22 SNX33 KIF6 TAF13 GAN PJA1 SLC27A6 CHIC1 TMEM8B MRAP2 TBL1XR1 UBA3 RHOBTB1 ASNS NGRN GEMIN8 RHBDD1 MON1B PSMB1 SFMBT2 FBXO8 EFCAB11 BLOC1S2 FAM53C BBS12 TLR6 PITHD1 FAM13B NCOA1 MTHFD2 CALU TIPARP WDR25 LZTFL1 PLEKHO1 ZNF407 GABPB2 SLC35F2 ZNF569 ANKRD13A DNAAF19 FOXO3 TPBG FBXO32 FREY1 CYRIB ELMO1 DIAPH3 ZFAND6 CDC42BPB FAM217B TUBB1 PNPLA8 CEP162 DCAF4L1 ART4 KDM3A CCDC28A EFHD2 ZFYVE16 CELF2 RNF20 EXOC1 S1PR1 IFT43 CEP128 OPHN1 ELAPOR2 ZNF274 BRCA1 ELMO2 DENND4A ATXN10 CCDC74B ABI1 NHLRC2 UBL7 DNAAF10 CTTNBP2NL IL18R1 LRGUK SMARCD3 TATDN1 CCDC25 ALKBH8 NAPB RNF146 MARK3 USP27X EXOC3L2 TRAPPC11 CRPPA LUC7L2 SOSTDC1 CTNNB1 SLC2A3 SH3TC2 SMC3 DDX50 CAPN7 FBXO10 RUMY1 GAB2 TTC33 HACD1 S100A10 PSKH1 CFAP210 TEX30 FNDC7 ZBTB34 USP33 JDP2 R3HDM2 ZNF687 NRDE2 CSRNP2 ANP32E ATRN CFAP70 GGPS1 PLEKHF2 DUSP18 CDK13 CLEC2B NCAPG TOB1 RBL1 LGR4 XRRA1 LCA5 CBX1 S100A11 EXD2 CUX1 SPATS2L TMEM79 VCPIP1 LAMB3 NCOR1 SNUPN FBXW7 PCBP2 CHST2 CDPF1 TRIM38 CACFD1 BORCS7 FGF5 FNBP1 GRPEL2 GPCPD1 PNPLA1 POU2F1 TMSB4X PAX6 OPLAH PITX1 APLF SCYL3 CHIC2 NDUFV3 PSMD10 ZNF251 WDR48 BIRC2 LIN7C NEMP1 ARHGAP18 ASH2L LRCH3 TCAP PIGU SMIM14 ZNF41 NCOA3 FIZ1 ST3GAL5 LRIF1 BNIP3L ZNF564 HNMT RBM23 CHD2 PSMB3 ARHGAP15 MIA2 UBR4 RICTOR IPPK PDGFA CAMK2N2 QRSL1 PPP1R12A MGAT5 STK26 LIX1L RMI1 PLRG1 PLEK RIT1 GABARAPL1 CSNK1A1 KDM7A IFT122 PTPMT1 CILK1 ZSWIM6 PPP6R3 TRIM21 TECPR2 PAAF1 SH3BP5 KIFAP3 ITFG1 CASS4 FUBP3 NGDN PTAFR TNPO3 IFT56 WASHC3 SOCS7 CD82 YPEL2 TF USP40 CSNK1G3 PHTF1 PRR14L GATB SERTAD1 POLK FAF2 SLC71A2 ZSWIM3 PERP SCAND3 KRT8 MMP1 CARS1 RPS3 DNAJC7 TRIM5 MAP2K5 CCDC12 NUDT4B PYROXD1 MXRA7 GPRASP3 PCNX3 ATG14 COPZ1 MITF SRGAP2C IER5 POFUT2 FIS1 TMEM167A CLCF1 ZNF517 LYRM4 ELF1 MRPS18B BCDIN3D C3orf38 CFAP69 ENTPD3 OSCP1 DOCK5 BCOR MTF2 PRKG2 PLPP3 HSPA14 WRN ZC3H13 PRKAB1 KIF21A PIP4P2 EXPH5 ZNF678 WDR64 DNAJC13 SNX6 LIMS1 TXN2 LYRM1 ALAS2 LGALS3 AK9 PRR9 DENND2C PDE4DIP OSER1 TTC14 GLO1 DCLRE1A NBPF6 JAK1 ARHGAP27 MRTFA ZNF841 TUBGCP3 KIN IGBP1 CPT1C GPR180 INTS6 SPA17 TEX101 MBD6 ADAM9 AVL9 CDCA8 ZBTB37 METTL4 CRNKL1 SHTN1 MEX3B PSEN1 MBNL2 CATSPER1 TRIP4 SQSTM1 TAL1 ZFAND2A DCAF6 LCOR PLAC8L1 MYH14 FRYL ZCCHC9 BRPF3 FNBP4 STK4 CENPO MOK ATF3 CLIC4 IGF2R AP3S2 ERMP1 SLC25A14 SLC7A5 TRIM16 LIN54 TOM1L1 UNC5B CKS1B FN1 NPIPB11 RRH EIF3D PIAS4 ZNF862 PCNP BRD4 IFTAP ASCC1 XPC HPF1 RTN4 INO80D TMEM87B ELP4 PTGFRN WDFY1 DAAM1 CTNNBL1 DRC9 KAT6A ZNF160 PPA2 EAF2 KBTBD8 FTH1 AGGF1 B3GLCT DUSP10 PDCD4 KBTBD4 HARS2 PPP1R12B DACH1 DDIT3 RC3H1 TMEM100 INPP1 ZNF501 RAP2B ZBTB41 ZW10 PUM2 PCTP CHMP4C PITPNB SLC35B2 IBTK GOLIM4 MOSPD1 DENND10 ZNF16 APPBP2 ZNF260 BMERB1 COL25A1 VGLL4 ENC1 NR4A2 CCNG2 SAMSN1 WIPF2 FBXO4 ZNF443 WIPI2 KLF4 SEPTIN7 FAM168A CD99L2 NCAPD2 EMILIN2 ANAPC16 CHAC1 PEX12 PGM2L1 LDAF1 LARP7 KDM3B STK17A SGF29 LDLRAP1 MOB4 ZYX CPQ TANGO6 CMBL KLHL2 MYO5A GLRX HOXC13 RAD21 VAMP7 SS18 RAB13 LSMEM1 U2AF1 KCNJ4 KHNYN MT1X PTPRC RELN VEPH1 KLHL27 POP1 ITGB1 RUNX1 CLOCK TNRC18 IL20RB GAPVD1 ICA1 TET2 TAF12 CHPF2 CENPU NBDY DAB2 SLC10A5 LAMC1 GMEB1 FEM1C DUSP16 ZNF230 LZIC TPRG1L HMGCS1 IRAK2 FKRP SLC35B3 NDFIP2 MUC12 ZNF222 BRPF1 UCP3 USF1 ERCC6L ORC1 RCSD1 NFIL3 PDSS2 PRIMPOL CALML4 BCL2L13 FOXJ3 SNTB2 TAB2 TUT7 CCDC142 ZNF133 DNMBP TFE3 FBXO42 RBPJ OPN3 REEP3 MSH5 CKAP2 UBE4A OSBPL2 TULP4 NR5A2 ZNF189 KAT6B COPG2 CENPQ PEX7 LIN28A CCL2 CENPS-CORT PI4K2B ADSS1 LZTR1 GCC1 RBM48 LAMTOR3 TNPO1 AHDC1 STOML1 ZNF383 EDEM1 TMOD1 MIB1 PSPN DRC12 RHEBL1 WDR1 RWDD2A NUDT17 ANO6 GPAT3 PYM1 RAB12 TOR1AIP2 WDR37 KIAA0319L SRGAP2 UBN2 GALNT5 FKBP1B METTL23 CYREN H4C15 CD276 RNF10 AP1G1 SLC31A2 FOXJ2 VPS18 CAVIN1 TRIM33 TRAF5 CLK4 ZNF850 DHRS12 TBCEL DET1 CAMK2D SEPSECS CCRL2 AARS1 HSCB IRAK4 SGO1 DOLPP1 PACSIN2 ZNHIT6 MILR1 MED13L FCHSD2 TCEANC2 ADD1 TMEM127 ATG13 KNL1 KLF9 SUDS3 ZCCHC10 RMDN2 ERLEC1 ATP6V1B2 SCG5 MEF2D SLC26A2 ZNF534 MFAP1 HELZ NUP35 TENT5C PAN2 PEA15 TTC39B PRRG1 TAS2R14 ITGB3 KRT222 HARBI1 C11orf21 TRIM68 ZNF43 PMAIP1 USP9X KBTBD2 L3MBTL2 RWDD2B PAX8 MGA RBM19 MASTL LAMTOR2 DCUN1D3 ZBTB6 FAM111A VRK1 WSB1 SSX4 PRDM10 NKAP SGPL1 NUDCD3 NBPF4 NR1H3 FOXO1 ZNF845 ULBP1 VPS4B TMTC3 INO80B ZNF384 CCDC71 DCAF10 PIKFYVE MKI67 NCALD SLC6A9 TMEM263 DNAJC22 RBM33 APOL4 ACSL6 ZNF543 CBLB CBL CDKN1C FGD6 STON2 ZNF432 ZSWIM9 RARS2 CUL4B ZNF613 ZNF300 ALG10 SBF2 TIGD3 STRADA ADAM10 VRK2 ZNF627 CTBS ZNF530 ARNT RECQL RBP5 RBM27 CASP8AP2 NLGN3 TBC1D5 ZNF2 ZC3H4 KIF11 GOLGA5 SLC44A1 DECR1 PLAT TMPPE KRT19 SZT2 TPK1 STK17B SLC49A4 BRF2 GUCD1 SCNN1D AAGAB CROCC TCF12 SPHK2 RNFT2 RFLNB AAMDC PLEKHA7 RBMX2 LCA5L CD93 ING4 TLCD4-RWDD3 GPSM2 AGTPBP1 ABRAXAS1 USP3 ANGEL2 C9orf85 CCDC107 STN1 RIN1 KDM4A NAMPT TSACC GYPE RBM22 FRS2 ENDOD1 MEMO1 COIL VASN GSN BAZ2B SLK STAG2 EPRS1 SPATA9 CEP41 TMEM222 THEMIS2 LRRC8C SSX4B ZDHHC13 STRIP2 HADH GALNT7 GLCE RARB SAMD8 CAPN6 TPM4 NMRK1 THEM4 CAB39L SRGAP2B RABGGTB ATP2B4 ANKRD33B CKLF-CMTM1 TBC1D19 ITGB5 STX18 FBXW4 TINCR TNFAIP3 SKIL PPM1A PBDC1 DEF8 TCP10L HGSNAT STXBP3 KDM5A AZI2 ATP9A EIF2A CCDC82 TUBE1 PARP4 ZNF449 KCNE3 INTS9 OTUD7B ZMAT5 THAP3 ACYP2 UBE2V2 MAGEA2 STAT1 SAE1 NBAS UNC119B HINT3 SLC45A3 LYVE1 PNRC1 WARS2 DAPP1 PTPRJ AIRIM MARCHF7 DIP2B FUNDC2 KIF13B FAM107B DYNC2LI1 DACT3 RFC1 ETAA1 MOB1B CD44 NCAPG2 NDFIP1 MTHFR PHLDA1 ZNF446 ADAM19 GJC2 GALNT6 MDM2 ZNF410 ITPRIPL2 INCENP AHNAK NFE2L2 RPSA SYF2 DMTF1 HDGF KLHL11 LRRC27 AGPAT4 PAGE5 NRBF2 TNKS2 PCIF1 TMPRSS11F SQLE TMEM17 STK39 KIF14 ZNF140 GMPR FAM114A1 CENPH XPO7 ZFAND3 TMEM187 ZNF445 ZC3H7A PPP1R16B SLC44A4 KLHL4 ITGAE IFNGR1 IFT46 RIMKLB ANKS1A LIN9 ZNF267 SMPD1 FNIP1 NFYC YLPM1 SNX19 COPA ARG2 CCND3 FANCA ASF1B GTF2A1 DDX47 RAB3GAP1 ATOSA PITPNM2 NT5M TACC1 PTH2R TMEM245 DDB2 ACSM3 CD3D BKGD NEK7 USP21 VPS33B USP47 AKIRIN1 CHMP7 SPACA9 TCN1 QSOX2 FSD1L TRIM32 FBXO30 PIK3CG BRAP TPRKB TSPAN5 CSNK1G1 LEMD2 FRAT1 CAV1 COPB2 EED TBC1D22B WDR70 PPP2R5E SMG7 BSCL2 SWT1 REXO5 SMCR8 SMIM19 SNRNP48 ZNF740 TRANK1 CLN5 ANKRD13D BMF RNF141 ELP3 NPIPA8 MAP1LC3B VIRMA RNF185 ARHGAP12 BACH2 RHOB PIAS1 ABCD3 OSBPL11 PPP1R8 SLC35F6 CTNND1 FOXD4L5 WBP4 XRCC4 KCNJ15 SEMA6B TNFRSF10B HYLS1 BET1 PRKAB2 ADAMTS3 IGIP PCDH1 UPF2 ZNF213 APOOL MAP4K3 CDKL3 CHMP5 MICU1 BDP1 SPOPL BRCA2 MKLN1 KANSL3 SPAG16 SMC1A CCDC134 RAD9B RPS10-NUDT3 RPGR FHDC1 POLR1E MPZL3 COMMD8 NFIB LGALS12 HJV PRSS2 DIPK1A FAM219A ZNF395 YTHDF3 AFDN TOM1 CDKN2AIP PRNP ANKRD11 CFAP52 SP100 AP4E1 PLEKHH3 ATP6V0A2 ACTR2 WDHD1 SNRK IFT88 KRABD4 TP53INP1 YARS1 C18orf54 MCM3 MAD2L1BP RRN3 TJP2 PPARD FER1L6 NSMCE1 AMOTL1 SPATA7 TXNL4B OSGIN1 NADK2 ALG8 KBTBD7 ZCCHC24 TMEM81 GPATCH3 ZNF318 TSPAN13 IGF1 FBXL13 KCTD10 YPEL3 LRCH2 TMEM18 C8orf58 MYNN THRB SMIM7 TMEM156 EPHB4 ERCC1 BAMBI ZNF439 DDX52 TAF8 BUD13 RNF6 PPP3CB MTMR6 NEDD4 PGLYRP4 ZFYVE1 MTG2 EXOC5 APEX2 RGS2 STRN3 LRRFIP2 HERPUD1 NUDT16L1 DNAJC8 SLC40A1 B4GALT4 C1QTNF12 GAS2L3 MYLIP DAPK1 OAZ3 RAB7B GARRE1 ANKRD55 PLAU BCL6 VPS37A TMF1 ARID5B MRPS10 ADCY10 C2orf42 MCFD2 HASPIN TRIM34 UBR5 RPTOR SH3BP5L TBC1D23 FNBP1L IQSEC2 SH2D1A RAB32 IPO13 CSPG4 ADM2 MT2A LRRC39 PRPF4 PIK3C2A JUN DNHD1 H3C15 PKD2 MYOM2 SOX6 WAPL RNF8 CYB5D2 KIF18A KRT15 EPM2A RPA2 ABITRAM CFAP263 CPNE2 SETD1B CYP27B1 ETV1 VAPB USP6 CAMSAP2 ZC3H14 MACF1 THOC1 MAFF HIF1AN ISL2 GSDMB EME1 TDP2 SAMTOR ZNF45 ITM2A FCRLB GNB1L OXR1 MDM4 TAMALIN SCN1B MELK RSBN1 DYNLL2 TUBAL3 FAM20B ST8SIA6 ARHGAP21 ENTPD7 RAB6A ZBTB22 FNIP2 CEMIP2 CA8 POMZP3 DDX59 EMC1 SNX4 DYNC1I2 ST7 AP3B1 NFE2L1 BOD1L1 DRP2 BTBD2 BBS9 OBI1 DNAJC3 SOCS6 ULK4 LYRM9 RNASEL DYRK3 CCR7 RCN1 CCDC62 DOCK9 RBFOX2 CDC5L SDC4 THUMPD3 CUL9 FNDC4 SNX17 FGD1 AFTPH ABRAXAS2 CPAP TMEM168 GYPB EPHB6 EPB41L2 ZNF521 MCTS2 C2orf78 AIDA EIF3E GRB10 RUMY4 MMD IPO7 ZCRB1 PRELID3A DRC3 SPRY4 JMJD1C ASPM MAP3K11 EVI2A ZSCAN26 FER CWC27 APBA2 ACVR1 MRPL48 GPAM SNX10 CLGN NDUFB5 TRMT5 APOO MSRB2 PDS5B WDR73 RHBDL3 UNK SELENOP IPMK NUFIP2 ABHD5 ZNF18 CNOT4 TTLL1 ZNF281 CTSV LETM2 IER3 FFAR1 PHC2 MAGED2 SLC3A2 DHX34 PFDN4 SMARCAL1 CARD8 ANKRD12 ZNF567 PPM1E MEF2B NMNAT1 GTF2IRD1 SLC20A1 COMMD7 STC2 TSC22D3 GOLGB1 OSBPL6 PABPN1L CPLANE2 HSPA13 AASDH KIF3B CCDC71L SLAMF7 LPIN1 ARFGEF1 WDR44 CARMIL1 ALDH6A1 SLC9D1 COPB1 SV2A ALS2 ERICH2 SNX24 ST3GAL3 MORN2 SIGLEC6 APAF1 CHEK2 CHURC1 KLHL20 FAM204A GPR35 WDR76 C17orf113 NUTM2D ASAP2 MAGIX GPR153 POLI OAZ2 TMEM87A NIPBL COG2 LAMP2 SIPA1L1 SECISBP2 SNX15 DSC2 TTLL5 CMTM1 HEPH SUV39H1 RAB3B CTDSPL2 IFT22 CREB3L1 HECA LRRC40 HMGCL ZNF292 RASGRF1 RAB22A NQO1 IL13RA1 PRKCA TSC22D1 ALDH1A1 MIPEP ISOC1 PARN WFS1 RNF115 ATG12 USP13 ZNF652 CMAS ARL4D SRC TPT1 NHLH1 SOCS5 NUF2 TP73 FAM89A IL6ST FKBP9 ZNF212 ATP6V1C1 PLEKHA5 NCBP3 CD99 FAM24B PTTG1IP NSRP1 GIN1 TAPT1 TBC1D10C PDE11A SEC22B CRK DMAC2 LTBP1 CSTF1 MDC1 NCAPD3 CAPZB ZEB1 EXOSC8 STIL C1orf162 PIK3CA RNF13 MALT1 TAF5 RAB21 ROCK2 TIFA STAU2 WIPF3 RBM3 EFHC2 GTF3A PIK3AP1 NR3C1 ARID5A FAM47E-STBD1 ZC4H2 ZNF582 SLFN14 MFN1 ISCU UPF3B PGBD1 DHX8 RBM15 ASNSD1 PFDN1 LITAF USP16 DCAF1 KCTD20 CEP85L SPRR2D ATF4 TTC1 SETBP1 DDR2 RESF1 SYNJ1 NR2F2 TOM1L2 CDKAL1 BBC3 ARL4C ANLN ACVR2B RAB5A BCLAF3 PTPN9 CCDC34 ABHD4 ECT2 MRC2 CSF1 IFRD2 CNOT10 CCDC50 HMGB2 PSME4 LYSMD3 IFT20 NMD3 HSF2 HELB CHD1L FARP2 TMEM131L CCDC186 CEP63 AREG ZNF19 SMARCA1 MLH1 C1D MICAL3 RPL13A SLC35D2 GYPA SLC35A2 PRAG1 CTSB C6orf62 MLLT6 STX5 TESPA1 STAM2 SPACDR TNIP2 CFAP221 NKAPD1 ATXN7L3 ZNF347 BCL9L SORCS1 ACVR1B RRM2B RALGAPB NUMBL
